Gene lists read by software from the paper's tables and supplementary files (Rummagene). Names were converted to human gene symbols, whatever the organism studied; row order is not kept.

Genes (30): ACHE AGER BACE1 CASP3 CHRNA7 CSNK1D DYRK1A EGFR FGFR1 FNTB FYN GABBR1 GLP1R GRIA2 GRM3 HDAC4 HMGCR IDO1 LYN MAOA MAOB MAPK10 PDE4D PLA2G2A QPCT RARA RXRA SIGMAR1 SIRT1 TNF
Column: peerj-06-4756-s001.xlsx-Sheet1-Gene_Name
Caption: PDB ID, ligand ID and document IDs in Pubmed and PMC are available in **Table S1**  Details of the selected 30 AD targets  Click here for additional data file

Paper: PMC5951129
